Paper: PMC11073989
Gene lists read by software from the paper's tables and supplementary files (Rummagene). Names were converted to human gene symbols, whatever the organism studied; row order is not kept.

Column: 41375_2024_2240_MOESM1_ESM.pdf-7-Unnamed_2
Genes (23): ALK, ARID1A, ARID2, ASXL1, B2M, BRCA2, CREBBP, DNMT3A, EP300, GNAQ, MAP3K1, MLH1, NF1, NOTCH1, NOTCH2, NPM1, OTOG, PBRM1, RASA3, RNF43, SF3B1, SMARCA4, TET2
